Paper: PMC11983628
Source: Rummagene, which extracts columns of genes from supplementary tables. Genes are given as human symbols even where the study used another organism, and not in the table's order.

Column: Table1.xlsx-sgRNAs-Unnamed_1
Genes (8): TCF4, SPIB, BCL11A, IRF8, ZFAT, CUX2, PPP1R12C, ID2
